Gene lists read by software from the paper's tables and supplementary files (Rummagene). Names were converted to human gene symbols, whatever the organism studied; row order is not kept.

Genes (8): IFNB1, IFNAR1, GAPDH, OAS1, OASL, IL6, XAF1, IFIT2
Column: v1.xml-Table_2-Gene_name

Paper: PMC13812282
